Paper: PMC8996967
Source: Rummagene, which extracts columns of genes from supplementary tables. Genes are given as human symbols even where the study used another organism, and not in the table's order.

Column: cancers-14-01723.nxml--Unnamed_3
Caption: of AML and CML LSC-selective cell surface markers were identified, enabling classification of LSCs (**Table 2**)  LSC-specific cell surface markers present both in AML and CML cellsAML and CML MarkersCD33CD93CD123IL1RAPCD36CD44CD157
Genes (7): IL3RA, CD36, CD93, CD33, CD44, BST1, IL1RAP

Column: cancers-14-01723.nxml--Human_LSC_Surface_Markers
Genes (5): SPN, CD69, PTPRC, CD9, CLEC12A
